Source: Rummagene, which extracts columns of genes from supplementary tables. Genes are given as human symbols even where the study used another organism, and not in the table's order.

Genes (5): HLA-E HLA-DQB1 HLA-G HLA-B HLA-DRB1
Column: IJCH-72-21350.nxml--HLA_allele

Paper: PMC3754547
